Paper: PMC2682432
Source: Rummagene, which extracts columns of genes from supplementary tables. Genes are given as human symbols even where the study used another organism, and not in the table's order.

Column: main.nxml--Symbol
Caption: of two- and three-marker haplotypes supported the single-point findings in ALAD, CDH2, and PSAP (**Table 4**)  Two- and Three-Marker Haplotypes with Global p Value ≤ .01 in Sliding Window AnalysisCasesALADCDH2DYNLL2EPB41L4APSAP
Genes (13): EPHX1 ALAD SLC15A2 GLO1 CPSF4 SCN1B PTGDS CDH2 S100A10 GSR EPB41L4A DYNLL2 PSAP

Column: main.nxml--Gene
Genes (5): DYNLL2 PSAP EPB41L4A ALAD CDH2
